Paper: PMC3088908
Source: Rummagene, which extracts columns of genes from supplementary tables. Genes are given as human symbols even where the study used another organism, and not in the table's order.

Column: 1471-2164-12-196.nxml--Symbol
Caption: Prominently, EGR**1**  List of gene set regulated by NGF in HMC-1 (V560G c-Kit) cellsCYTOKINESCLCF1FASLGIL1BLIFLTBGROWTH FACTORGDF15ENZYMESARL5BB3GALNT2CYCSGALNT4GEMLFNGPAICSRRADTEP1UBE2E1KINASESAATKPANK2PLK3PRKAR2ASGK1TRIB1LIGAND DEPENDENT NUCLEAR RECEPTORNR4A1NR4A2NR4A3G-PROTEIN COUPLED RECEPTORSCXCR4HRH1PEPTIDASECTSZTRANSCRIPTON REGULATORACTN2ARNTL2ATF3AXUD1EGR1EGR2EGR3EGR4ETV5FOSFOSBFOSL1FOSL2HES1HOXB8JUNBKLF10KLF2MAFFMYCNAB2NOC2LPBX2POLR3ERYBPSF1SKILSMAD7ST18ZFP36ZFP36L1TRANSPORTERSAP1S1APOL6GGA1MCL1SLC2A14SLC2A3STX1ATMC6PHOSPHATASESDUSP4DUSP5DUSP6EYA4OTHERSADMCASC5CCDC71CCND1CDKN1ACLN8PSCD4DDIT4FAM40BFBXL17FSTGNL3LGOLGA1HNRNPA0IER2IER3LMNB1LRRC8BLUZP1MALAT1MED18METTL7AMYEOVNUP188PER2PHLDA1PHLDA2PMAIP1PRNPRAPGEF5RNF125RPL23SERPINE1SH2B3SH2D2ASPRED1SPRED2SPRY2TMEM49TMEPAITNFRSF12AUBQLN1ZC3H7BZCCHC2ZNF295VIL2
Genes (116): LFNG, MAFF, BMAL2, MED18, RYBP, EGR4, CTSZ, MYC, SPRY2, HNRNPA0, SLC2A3, LIF, LMTK1, SF1, ETV5, NAB2, VMP1, UBQLN1, SH2D2A, ADM, SKIL, PER2, DUSP6, PMEPA1, FASLG, RRAD, HOXB8, MYEOV, FOSL2, SH2B3, KLF10, MCL1, SGK1, CCND1, ST18, ACTN2, CLN8, SLC2A14, CDKN1A, TMT1A, ARL5B, POLR3E, FOSB, FST, STRIP2, PLK3, EYA4, RPL23, ZBTB21, LTB, NR4A3, NUP188, APOL6, CYTH4, SERPINE1, SPRED1, TNFRSF12A, DDIT4, ATF3, DUSP5, LRRC8B, IER2, PRKAR2A, IER3, TEP1, GALNT4, JUNB, NR4A1, CCDC71, DUSP4, UBE2E1, FBXL17, EGR3, SPRED2, TMC6, EZR, EGR1, STX1A, CXCR4, FOSL1, HES1, PHLDA2, PHLDA1, NR4A2, EGR2, CLCF1, NOC2L, GOLGA1, PMAIP1, CYCS, IL1B, RAPGEF5, PRNP, PANK2, ZCCHC2, ZFP36, HRH1, GGA1, ZFP36L1, PBX2, GDF15, FOS, KNL1, LMNB1, PAICS, GNL3L, TRIB1, B3GALNT2, ZC3H7B, SMAD7, LUZP1, KLF2, CSRNP1, AP1S1, RNF125, GEM
